Paper: PMC4761490
Source: Rummagene, which extracts columns of genes from supplementary tables. Genes are given as human symbols even where the study used another organism, and not in the table's order.

Column: v1.xml-Table_II-Surface_Marker
Genes (13): CD28, SELL, CD2, CCR4, CCR6, SELPLG, CCR10, CCR5, CXCR3, CCR9, CXCR5, CD27, CCR7
